Paper: PMC12505776
Source: Rummagene, which extracts columns of genes from supplementary tables. Genes are given as human symbols even where the study used another organism, and not in the table's order.

Column: 12876_2025_4322_MOESM1_ESM.xlsx-Sheet1-Correlation_analysis_between_MMP11_and_related_gene_markers_of_immune_cells_in_COAD_and_READ
Genes (63): ARG1, BCL6, CCL2, CCR7, CD14, CD163, CD19, CD2, CD24, CD27, CD38, CD3D, CD3E, CD4, CD47, CD68, CD79A, CD80, CD86, CD8A, CD8B, CD99, CTLA4, FCER1A, FCER1G, FOXP3, GATA3, HLA-DPA1, HLA-DPB1, HLA-DQB1, HLA-DRA, IL10, IL12B, IL13, IL17A, IL21, IL4, IL5, IRF4, IRF5, KIR2DL1, KIR2DL3, KIR2DL4, KIR2DS4, KIR3DL1, KIR3DL2, KIR3DL3, LAG3, MPO, MS4A4A, PRF1, RORC, STAT1, STAT3, STAT4, STAT5A, STAT6, TIGIT, TLR7, TLR9, TPSB2, VSIG4, XCR1
